Gene lists read by software from the paper's tables and supplementary files (Rummagene). Names were converted to human gene symbols, whatever the organism studied; row order is not kept.

Genes (19): COL12A1, COL1A1, COL3A1, COL4A3, COL4A4, COL4A5, COL5A1, COL6A1, COL6A2, KRT12, KRT14, KRT17, KRT3, KRT5, KRT6A, KRT78, KRT80, LAMA5, LUM
Column: main.nxml--Gene
Caption: genes in the normal cornea (Table S1), 3 keratins (KRT12, KRT5, KRT3) were downregulated (**Table 1**)  Corneal genes of the stroma misregulated in the ACo transcriptome of the patient. Abbr: ACo, affected cornea; FC, fold-change; n, number; SLRP, small leucine-rich proteoglycanKRT12KRT5KRT6AKRT17KRT78KRT80KRT3KRT14COL4A4COL12A1COL4A3COL4A5COL6A2COL6A1COL3A1COL5A1COL1A1LAMA5LUM

Genes (20): ALDH3A1, APOD, CLU, FTH1, IFI6, KRT12, KRT3, KRT5, MT-ATP6, MT-ATP8, MT-CO1, MT-CO2, MT-CO3, MT-CYB, MT-ND1, MT-ND2, MT-ND3, MT-ND4, MT-ND4L, MT-ND6
Column: mmc3.docx-0-Gene
Caption: Supplementary material

Paper: PMC7846932
